Paper: PMC7359796
Source: Rummagene, which extracts columns of genes from supplementary tables. Genes are given as human symbols even where the study used another organism, and not in the table's order.

Column: main.nxml--Novel_Targets
Caption: and Cathepsin [27], [28], [29], [30], [31], [32], [33], [34], [35] are summarized in **Table 1**  Novel molecular targets related to COVID-19 researchDPP4APNAGO4IFITM3EGFRHSPA1BITGB6TMPRSS2Cathepsin
Genes (8): AGO4, ANPEP, DPP4, EGFR, HSPA1B, IFITM3, ITGB6, TMPRSS2
